Gene lists read by software from the paper's tables and supplementary files (Rummagene). Names were converted to human gene symbols, whatever the organism studied; row order is not kept.

Genes (9): EGFR CD274 ERBB2 BSG CD22 FOLH1 KDR CEACAM5 TACSTD2
Column: cancers-16-02681.nxml-Table_3-Target

Paper: PMC11311928
